Gene lists read by software from the paper's tables and supplementary files (Rummagene). Names were converted to human gene symbols, whatever the organism studied; row order is not kept.

Genes (7): ABCG2, ALPI, BNC1, GAPDH, IGFBP3, SCEL, WNT5A
Column: or-27-04-1177.nxml--Primer_name; or-27-04-1177.pdf-1-Primer_name
Caption: 80 most significantly differentially expressed genes in ABCG2+ and ABCG2− cells are listed in **Table VI**  Eighty most differentially expressed genes in ABCG2+ and ABCG2− cellsA2MALPICGASLC16A6DAB2C1QTNF6SNAP25DIO2CTGFECG2PDE3ATFPIADAM12C6orf176EID3DUSP1PCSK1PRO0132MRS2LSLC29A3PRG1CES1UGT1A8APOC3ABCG2FYNWNT5AFOSBPAPSS2VTNCPS1RHOBTB1FTOTBX3C20orf100BMP2PPP1R15AMX1IFTBX18ITGB4SLCO1B3CD300LGGJA1FLI1IGFBP3GABRB1LUMCALB1TP73LDSG3PPP1R14COR5K1GPR87RSAD2EGLN3CLCA2FSTLOC196264DSC3KRT14PDCD8PRSS35BNC1ITGB6SCELLAMC2PDZK3GABRA2LAMB4KRT19ROCK1IGFBP7LIFRIL1A

Genes (70): A2M, ABCG2, ADAM12, AIFM1, ALPI, APOC3, BMP2, BNC1, C1QTNF6, CALB1, CCN2, CD300LG, CES1, CGA, CLCA2, CPS1, DAB2, DIO2, DSC3, DSG3, DUSP1, EGLN3, EID3, FLI1, FOSB, FST, FTO, FYN, GABRA2, GABRB1, GJA1, GPR87, IGFBP3, IGFBP7, IL1A, ITGB4, ITGB6, KRT14, KRT19, LAMB4, LAMC2, LIFR, LUM, MRS2, MX1, OR5K1, PAPSS2, PCSK1, PDE3A, PDZD2, PPP1R14C, PPP1R15A, PRSS35, RHOBTB1, ROCK1, RSAD2, SCEL, SLC16A6, SLC29A3, SLCO1B3, SNAP25, SPINK7, TBX18, TBX3, TFPI, TOX2, TP63, UGT1A8, VTN, WNT5A
Column: or-27-04-1177.nxml--Gene_symbol

Genes (39): A2M, ABCG2, ADAM12, ALPI, APOC3, BMP2, C1QTNF6, CCN2, CD300LG, CES1, CGA, CPS1, DAB2, DIO2, DUSP1, EID3, FOSB, FTO, FYN, ITGB4, MRS2, MX1, PAPSS2, PCSK1, PDE3A, PPP1R15A, RHOBTB1, SLC16A6, SLC29A3, SLCO1B3, SNAP25, SPINK7, TBX18, TBX3, TFPI, TOX2, UGT1A8, VTN, WNT5A
Column: or-27-04-1177.pdf-4-Gene

Genes (28): AIFM1, BNC1, CALB1, CLCA2, DSC3, DSG3, EGLN3, FST, GABRA2, GPR87, IGFBP3, IGFBP7, IL1A, ITGB4, ITGB6, KRT14, KRT19, LAMB4, LAMC2, LIFR, OR5K1, PDZD2, PPP1R14C, PRSS35, ROCK1, RSAD2, SCEL, TP63
Column: or-27-04-1177.pdf-6-Gene

Paper: PMC3583611
